Gene lists read by software from the paper's tables and supplementary files (Rummagene). Names were converted to human gene symbols, whatever the organism studied; row order is not kept.

Genes (14): AKR1C1, ARID1A, BCL2, CERS2, DACH1, DHCR24, EGFR, HAND2, HSPA5, IGF1, MSX1, PDCD4, PTEN, SIRT1
Column: cancers-14-06210.nxml--Marker
Caption: to progestin treatment. We summarized these markers, reported over the years, as listed in **Table 1**  The markers of progestin resistancePI3K/AKT/mTORPTENGRP78MSX1Nrf2AKR1C1SurvivinLASS2GloIEGFRSIRT1DHCR24IGFFas/FasLBcl-2PDCD4MicroRNAHOTAIRDACH1ARID1AHAND2

Paper: PMC9776943
